Source: Rummagene, which extracts columns of genes from supplementary tables. Genes are given as human symbols even where the study used another organism, and not in the table's order.

Genes (10): AKT1, BAX, HK1, HK2, LDHA, PDHX, PFKP, PKM, SETD2, SLC2A1
Column: BMRI2020-9243681.nxml--Antibody_name
Caption: according to the manufacturer's protocol. The primers used in the study are shown in **Table 2**  Primer sequences used for RT-PCRHK1ReverseHK2PFKPPKM1/2PDHXGLUT1LDHA

Genes (6): HK1, HK2, LDHA, PDHX, PFKP, SLC2A1
Column: BMRI2020-9243681.nxml--Gene
Caption: according to the manufacturer's protocol. The primers used in the study are shown in **Table 2**  Primer sequences used for RT-PCRHK1ReverseHK2PFKPPKM1/2PDHXGLUT1LDHA

Paper: PMC7327568
